Paper: PMC13626482 (part 2 of 5)
Source: Rummagene, which extracts columns of genes from supplementary tables. Genes are given as human symbols even where the study used another organism, and not in the table's order.

Column: JEV2-15-e70353-s005.xlsx-Supplementary_Data_-_Table_ST3-used_alternative_HPA_name
Genes (28): DDT, DYNLT5, EIF1AX, FCGR3B, FHIP2A, FLRT2, GBA1, H3-7, HLA-DQA2, HYCC1, KPLCE, LGALS7, MT-CO2, NHERF1, PHB1, PMM2, POLG, PTGES2, QNG1, RIGI, SETD7, SKIC2, SKIC3, SKIC8, SULT1A4, TMT1A, TSLIG3A, WASHC1

Column: JEV2-15-e70353-s005.xlsx-Supplementary_Data_-_Table_ST4-Fibroblast_1262
Genes (1252): A4GALT, AAR2, ABCA10, ABCA6, ABCA8, ABCA9, ABCB5, ABI3, ABI3BP, ABITRAM, ABL1, ACBD3, ACKR3, ACKR4, ACOT9, ACP7, ACTA2, ACVR1, ACVRL1, ADAM33, ADAM9, ADAMTS1, ADAMTS10, ADAMTS12, ADAMTS15, ADAMTS16, ADAMTS19, ADAMTS2, ADAMTS4, ADAMTS5, ADAMTS7, ADAMTSL1, ADAMTSL2, ADAMTSL3, ADAMTSL4, ADAMTSL5, ADCY6, ADD3, ADGRA2, ADGRD1, ADGRG2, ADRA2C, ADRB3, AEBP1, AEBP2, AGTR1, AGTR2, AHNAK, AICDA, AKAP12, AKR1B15, ALDH1A2, ALDH1L2, ALX4, AMMECR1L, ANAPC4, ANGPT1, ANGPT4, ANGPTL1, ANGPTL2, ANGPTL5, ANGPTL7, ANK2, ANKRD35, ANTXR1, ANTXR2, ANXA8, AOC3, APCDD1L, APOD, ARAP1, ARHGAP1, ARHGAP6, ARHGEF10, ARHGEF19, ARMCX1, ARMCX4, ARMCX5, ARSI, ARSJ, ARSL, ARTN, AS3MT, ASB4, ASIC1, ASIP, ASPN, ATF3, ATG5, ATOH8, ATP10A, ATP2B4, ATP8B2, ATPSCKMT, ATRNL1, AVIL, AXIN2, AXL, AZI2, B3GNT9, BAG2, BARX1, BBS1, BBS10, BCL6, BCL9, BCL9L, BDKRB1, BDKRB2, BEND6, BGN, BICC1, BLID, BMERB1, BMP1, BMP4, BMP5, BMPR1A, BNC2, BOC, BST1, C11orf96, C14orf180, C16orf89, C17orf58, C1QTNF1, C1QTNF2, C1QTNF3, C1QTNF5, C1QTNF7, C1R, C1S, C4A, C4B, C5orf15, C5orf58, C6orf89, C7, CAB39L, CACNA1C, CACNA1H, CADM3, CALCR, CALD1, CALHM2, CALHM5, CALU, CAMP, CAPN2, CAPN5, CARMIL1, CAVIN1, CAVIN3, CBLN3, CCBE1, CCDC102A, CCDC107, CCDC122, CCDC184, CCDC71L, CCDC8, CCDC80, CCK, CCL11, CCL19, CCL26, CCN1, CCN2, CCN3, CCN4, CCN5, CCND2, CCR2, CD151, CD248, CD276, CD300E, CD34, CD40, CD44, CD55, CD81, CD99, CDC73, CDH11, CDH15, CDH19, CDK4, CDKN1A, CDKN1C, CDO1, CDON, CEACAM16, CEBPB, CELA1, CER1, CERCAM, CFAP251, CFAP298-TCP10L, CFD, CFH, CHAT, CHIC1, CHRD, CHRDL1, CHRNA1, CHRNA9, CHST14, CHST7, CIBAR1, CILP, CKAP4, CLCN5, CLDN11, CLEC11A, CLEC3B, CLIC4, CLMP, CMA1, CMTM3, CNPY4, CNTFR, CNTN1, COG8, COL10A1, COL12A1, COL13A1, COL14A1, COL15A1, COL16A1, COL1A1, COL1A2, COL21A1, COL27A1, COL3A1, COL4A3, COL4A4, COL4A6, COL5A1, COL5A2, COL6A1, COL6A2, COL6A3, COL6A5, COL6A6, COL7A1, COL8A1, COL8A2, COLEC10, COLEC11, COLEC12, COMMD6, COMP, COPS8, COPZ2, CPA4, CPE, CPEB1, CPED1, CPNE1, CPQ, CPSF4L, CPXM1, CPXM2, CPZ, CREB5, CRISPLD1, CRISPLD2, CRLF1, CRTAP, CRYGD, CSF1, CSF3, CSGALNACT1, CSRP2, CST3, CTF1, CTHRC1, CTNNA1, CTSK, CTSO, CTTNBP2NL, CUTC, CUX1, CWC22, CXCL12, CXCL14, CXCL3, CXCL8, CXorf49, CYB5R3, CYBRD1, CYGB, CYP1B1, CYP2U1, CYP2W1, CYP4F8, CYS1, CYTH3, CYTL1, CZIB, DACT1, DAPK3, DBN1, DCHS1, DCN, DDAH2, DDR2, DEFB124, DENND2A, DENND2B, DEPP1, DES, DHFR2, DHRS2, DHRS9, DIMT1, DIO3, DIPK2A, DISP1, DKK1, DKK2, DKK3, DLK1, DMRT3, DNAI3, DNAI7, DNM1, DPEP1, DPT, DPYSL2, DVL3, DZIP1, EBF1, EBF2, EBF3, ECM1, ECM2, ECRG4, EDA, EDA2R, EDN3, EDNRA, EEA1, EEF1A1, EEF2K, EFCC1, EFEMP1, EFEMP2, EFNB2, EFNB3, EGFL6, EGFR, EGR1, EHD2, ELANE, ELAPOR2, ELN, ELOVL2, EMILIN1, EMP3, EN1, ENO3, ENPP1, ENTPD2, EOGT, EPB41L2, EPCIP, EPHA3, EPS8, EPYC, ERCC1, ESR1, ESYT1, ESYT2, EVA1C, EVC, EVC2, EXT2, EXTL2, F10, F2RL2, FABP4, FADS2, FAM114A1, FAM178B, FAM180A, FAM180B, FAM43B, FAM76A, FAP, FAT4, FBH1, FBLN1, FBLN2, FBLN5, FBLN7, FBN1, FBXL12, FBXO8, FCGR3B, FERMT2, FGF10, FGF16, FGF18, FGF2, FGF7, FGFR1, FGFR4, FGR, FIBIN, FILIP1L, FKBP10, FKBP14, FKBP7, FKBP9, FLI1, FLRT2, FMO2, FMOD, FN1, FNDC1, FNDC5, FOLH1, FOS, FOSB, FOSL2, FOXF1, FOXF2, FOXL2, FOXL2NB, FREM1, FRZB, FSTL1, FUCA2, FXYD1, FXYD6, FYB2, FZD10, FZD2, FZD7, GADL1, GAL3ST4, GALNT10, GALNT12, GALNT15, GALNT16, GALNT17, GAS1, GAS6, GAS7, GASK1A, GASK1B, GATA2, GATA6, GBX2, GCC2, GCK, GCOM1, GDF10, GDF6, GDF7, GDNF, GEM, GET1, GFAP, GFPT2, GFRA1, GGT5, GIP, GJB2, GJC1, GJC2, GLI1, GLI2, GLI3, GLIPR2, GLIS1, GLIS2, GLT8D2, GNPDA2, GOLM2, GOPC, GPC3, GPNMB, GPR161, GPRASP1, GPX7, GPX8, GREB1, GREM1, GRIA3, GRK5, GSC, GSN, GSTA3, GSTM5, GSTT2B, GUCY1A1, GXYLT2, H2AJ, H2BC18, H3-5, H3Y1, HAAO, HAPLN1, HAS1, HAS2, HCK, HDAC7, HECTD2, HEPH, HEYL, HGF, HGSNAT, HHIP, HHIPL1, HIC1, HIF1A, HMCN1, HMCN2, HMGCLL1, HOXA2, HOXA4, HOXA5, HOXC12, HOXC5, HOXC6, HOXC8, HOXC9, HOXD9, HRCT1, HRH4, HSD3B7, HSPA12A, HSPB2, HSPB6, HSPG2, HTR2B, HTRA1, HTRA3, IFFO1, IFITM3, IFT52, IFTAP, IGDCC4, IGF1, IGF2, IGF2BP1, IGFBP3, IGFBP4, IGFBP5, IGFBP6, IGFN1, IGSF10, IHO1, IKBIP, IL11, IL11RA, IL15RA, IL17D, IL17RD, IL1R1, IL24, IL33, IL34, IL6, INHA, INKA2, INMT, IRX6, ISLR, ISM1, ITGA11, ITGA9, ITGAL, ITGB1, ITGB1BP1, ITGBL1, ITIH5, ITM2A, ITPR1, JADE1, JAZF1, JDP2, JRKL, JUNB, KCNE4, KCNK15, KCNN1, KDELR3, KERA, KHDC3L, KIAA1755, KIF7, KIFBP, KIRREL1, KITLG, KLF14, KLF2, KLF4, KLF6, KLF9, KLHDC8A, KLHL13, KLHL26, KREMEN1, KRT24, KRTAP13-4, LAMA2, LAMA4, LAMA5, LAMB1, LAMB2, LAMC1, LAMC2, LAPTM4A, LARP6, LBHD2, LBX1, LCE2A, LCE3A, LEFTY2, LEPR, LGALS1, LHFPL6, LIF, LOX, LOXL1, LOXL2, LOXL3, LOXL4, LPAR4, LRFN5, LRP1, LRP3, LRP6, LRRC15, LRRC17, LRRC70, LRRK1, LRRN3, LRRN4CL, LSAMP, LTBP1, LTBP2, LTBP3, LTBP4, LUM, LVRN, LY6G6F, MACROH2A2, MAGED2, MAGEH1, MAMDC2, MAN1C1, MAP1A, MAP1LC3C, MAP7D3, MARCKS, MARVELD1, MAS1, MASP1, MAST4, MATN2, MATN4, MATR3, MCAM, MCC, MCMBP, MCOLN3, MDK, MECOM, MEDAG, MEOX1, MEST, METTL2B, MEX3A, MFAP2, MFAP4, MFAP5, MFGE8, MGP, MID1IP1, MIPOL1, MISO1, MMP10, MMP11, MMP14, MMP16, MMP19, MMP2, MMP23B, MMP26, MMP27, MMP3, MMRN1, MN1, MOXD1, MPV17L, MPZ, MPZL1, MRC2, MRGPRF, MRTFA, MRTFB, MSC, MSTN, MT1A, MT1M, MTAP, MTMR8, MUC16, MUSK, MXRA5, MXRA8, MYF5, MYH10, MYL9, MYMK, MYO1C, MYOC, MYOF, NAALADL2, NBL1, NCOA5, NDN, NEGR1, NEURL1B, NFAT5, NFATC1, NFATC4, NFIA, NFIX, NFKB1, NGF, NIBAN1, NID1, NID2, NKD2, NME4, NNMT, NOTCH2NLA, NOVA1, NOX4, NPHP3, NPHS1, NPIPA7, NPIPA9, NPIPB3, NPPC, NPR2, NR2F2, NR4A1, NR4A2, NRK, NRXN2, NT5E, NTF3, NUMA1, NUMBL, NXPH3, OAF, OBSL1, OCRL, OGN, OLFML1, OLFML2A, OLFML2B, OLFML3, OMD, OR2AG1, OSR1, OSR2, OSTM1, OTOF, P2RX2, P2RX6, P3H1, P3H3, P3H4, P4HA1, P4HA3, P4HTM, PABIR1, PABPC4L, PABPC5, PAEP, PALLD, PALM, PALM2AKAP2, PAMR1, PARM1, PARVA, PAWR, PAX1, PAX7, PBOV1, PBX1, PCDH10, PCDH18, PCDHB1, PCDHB11, PCDHB12, PCDHB14, PCDHB15, PCDHB16, PCDHB3, PCDHB4, PCDHB7, PCDHGA10, PCDHGA11, PCDHGA12, PCDHGA2, PCDHGA3, PCDHGA4, PCDHGA5, PCDHGA6, PCDHGA7, PCDHGA8, PCDHGA9, PCDHGB2, PCDHGB5, PCDHGB6, PCDHGB7, PCDHGC3, PCOLCE, PCOLCE2, PCSK6, PDE3A, PDE5A, PDGFD, PDGFRA, PDGFRB, PDGFRL, PDK4, PDLIM2, PDLIM4, PDPN, PELO, PENK, PER2, PGR, PHACTR2, PHETA2, PHGDH, PI16, PIBF1, PID1, PIGT, PIH1D1, PIMREG, PIP4K2A, PIP4P2, PITX2, PITX3, PKD2, PKDCC, PKP2, PLA2G2A, PLAAT5, PLAC1, PLAC9, PLAGL1, PLCE1, PLEKHA4, PLEKHG2, PLEKHG7, PLEKHH2, PLOD2, PLPP1, PLPP3, PLPPR2, PLXDC1, PLXDC2, PLXNA1, PMP22, PODN, POFUT2, POGLUT2, POGLUT3, POLR1E, POLR2J3, POMGNT2, POSTN, POU4F1, PPDPFL, PPIC, PPP1R12B, PPP1R12C, PPRC1, PRAF2, PRDM11, PRDM5, PRDM6, PRELP, PRG4, PRICKLE1, PRIMPOL, PRKCD, PRKCI, PROCR, PROK1, PROS1, PRRG3, PRRX1, PRRX2, PRSS12, PRTFDC1, PRXL2B, PTCH1, PTGDR2, PTGFR, PTGFRN, PTGIS, PTGR3, PTGS2, PTK7, PTN, PTPN9, PTPRA, PTPRG, PTPRS, PTX3, PWWP3A, PWWP3B, PXDC1, PXDN, QSOX1, RAB11FIP2, RAB23, RAB34, RAB3IL1, RAB40AL, RAB7B, RAD50, RAI2, RAPSN, RARRES1, RARRES2, RASD1, RASL11A, RASL11B, RBBP7, RBM43, RBMS1, RBP1, RBPMS2, RCN1, RCN3, RECK, RELA, REM1, REN, RERG, RET, REXO2, RGMA, RHBDF1, RHEX, RHOB, RHOJ, RIPK3, RIPOR3, RND3, RNF122, RNF146, RNF222, ROBO2, ROBO3, ROR2, RPL36A, RPRM, RRAGB, RRAS, RSPO1, RSPO3, RSU1, RTL3, RTL5, RTL8B, RTL8C, RUNX1, RXRG, RYK, S100A4, SAV1, SBF2, SCARA3, SCARA5, SCARF2, SCGB1D1, SCGB1D2, SCGB1D4, SCN7A, SCX, SDC2, SELE, SELENOM, SELP, SEMA3C, SEPTIN1, SEPTIN10, SEPTIN11, SEPTIN7, SEPTIN8, SERPINA3, SERPINB10, SERPINE1, SERPINF1, SERPING1, SERPINH1, SERTAD3, SETBP1, SETD7, SETMAR, SFRP1, SFRP2, SFRP4, SGCB, SGCD, SGCE, SH3BP5, SH3D19, SH3PXD2B, SHFL, SHISA3, SHISA4, SIGLEC11, SIGMAR1, SIMC1, SINHCAF, SIX1, SIX2, SKI, SLC12A4, SLC18A3, SLC19A2, SLC1A7, SLC37A3, SLC39A6, SLC66A3, SLC6A13, SLIT2, SLIT3, SMAD1, SMAD6, SMAD7, SMG6, SMOC2, SMURF2, SMYD4, SNAI2, SNAP47, SNCAIP, SNED1, SNX21, SNX33, SNX9, SOCS2, SOCS3, SOCS5, SOD3, SORBS3, SORCS2, SOX11, SOX13, SP5, SPARC, SPON2, SPRY1, SPRY2, SPRYD3, SPSB1, SRPX, SRPX2, SSC5D, SSPN, STAC, STAT3, STK3, STK32B, STK38L, STMN3, STRA6, STRIT1, STUM, STX18, SULF1, SULF2, SUMF2, SVEP1, SYDE1, SYNGR1, SYT4, SYTL4, TAFA3, TAFA5, TAGLN, TASOR, TASOR2, TBC1D2B, TBCD, TBX15, TBX18, TBX20, TBX3, TCEAL1, TCEAL4, TCEAL7, TCEAL9, TCF21, TCF23, TCF4, TCF7L1, TEAD2, TGDS, TGFB3, TGFBI, TGFBR3, TGM2, THBS1, THBS2, THBS3, THBS4, THG1L, THRA, THUMPD1, THY1, TIMM22, TIMP1, TIMP2, TIMP3, TIPARP, TIPE3, TK2, TLCD2, TLCD5, TLR5, TMDD1, TMEM100, TMEM106B, TMEM114, TMEM117, TMEM119, TMEM185A, TMEM200B, TMEM255A, TMEM260, TMEM39B, TMEM43, TMEM64, TMEM9, TMSB15B, TMX3, TNFAIP6, TNFRSF1B, TNMD, TNN, TNRC18, TNS1, TNS2, TNXB, TP53I13, TPST1, TRABD2B, TRANK1, TREML4, TRIL, TRIM4, TRIM65, TRIM68, TRIOBP, TRPA1, TSHZ2, TSHZ3, TSPAN11, TSPAN18, TSPAN4, TSPAN9, TTC28, TUBB6, TUG1, TULP3, TUSC3, TWIST1, TWIST2, TWSG1, TXNIP, TYW1B, TYW3, UAP1, UBTD2, UCP2, UGGT2, USP33, UTP14C, UTP25, VASN, VEGFA, VEGFB, VEGFD, VIM, VIPR2, VIT, VPREB1, VPS11, VSTM2A, VSTM4, VTN, WARS2, WDR86, WEE1, WFDC1, WIF1, WNT10B, WNT11, WNT2, WNT2B, WNT9A, WT1, WTIP, XG, XPR1, YAE1, YAP1, ZBTB16, ZBTB8A, ZDHHC9, ZEB2, ZFP36, ZFP36L1, ZFP92, ZIC1, ZKSCAN3, ZMYM1, ZNF140, ZNF181, ZNF208, ZNF320, ZNF331, ZNF343, ZNF512, ZNF559, ZNF561, ZNF572, ZNF615, ZNF616, ZNF627, ZNF728, ZNF816, ZYX

Column: JEV2-15-e70353-s005.xlsx-Supplementary_Data_-_Table_ST4-Muscle_cells_2085
Genes (2056): AAMDC, AARS1, ABCA8, ABCC9, ABI3BP, ABITRAM, ABL1, ABLIM1, ABLIM2, ABLIM3, ABRA, ACACB, ACADM, ACAN, ACAT1, ACHE, ACKR3, ACOT1, ACOT2, ACSS2, ACTA1, ACTA2, ACTB, ACTBL2, ACTC1, ACTG2, ACTN1, ACTN2, ACTN3, ACYP2, ADAM11, ADAM12, ADAM33, ADAMDEC1, ADAMTS1, ADAMTS10, ADAMTS15, ADAMTS2, ADAMTS4, ADAMTS5, ADAMTS8, ADAMTS9, ADAMTSL1, ADAMTSL4, ADAMTSL5, ADCY3, ADCY5, ADCY9, ADGRA2, ADGRD1, ADGRL3, ADHFE1, ADIPOQ, ADIPOR1, ADIPOR2, ADISSP, ADM, ADPRHL1, ADPRM, ADRA1D, ADRA2A, ADRA2B, ADRB1, ADRM1, ADSL, ADSS1, AEBP1, AFAP1L1, AFF1, AGAP2, AGBL1, AGL, AGTR1, AIFM1, AIMP2, AIRE, AKAP1, AKAP13, AKR1B15, AKT2, ALCAM, ALDH1A3, ALDH1B1, ALDOA, ALKAL1, ALPK2, ALPK3, ALX4, AMER1, AMIGO2, AMOTL1, AMPD1, ANGPT1, ANGPT2, ANGPTL2, ANGPTL4, ANGPTL6, ANGPTL7, ANK1, ANKRD1, ANKRD2, ANKRD20A1, ANKRD23, ANKRD34B, ANKRD34C, ANKRD35, ANKRD39, ANKRD40, ANO1, ANO5, ANP32D, ANTKMT, ANTXR1, ANXA6, AOC3, AOPEP, APCDD1L, APIP, APOBEC2, APOOL, AQP1, AQP6, AQP7, AR, ARC, ARFIP1, ARHGAP1, ARHGAP10, ARHGAP26, ARHGAP36, ARHGAP6, ARHGEF17, ARHGEF25, ARID5A, ARID5B, ARIH2, ARL4D, ARMCX1, ARMCX2, ARSI, ART1, ART3, ASAH1, ASB10, ASB11, ASB12, ASB14, ASB15, ASB16, ASB18, ASB2, ASB4, ASB5, ASB8, ASIP, ASNS, ASPG, ASPH, ASPN, ATP1A2, ATP1B4, ATP2A1, ATP2A2, ATPAF1, ATPSCKMT, ATXN1, AVEN, AVPR1A, AXL, AZU1, B3GALNT1, B3GALT2, B3GLCT, B3GNT2, B4GALNT1, BACC1, BAG2, BARX1, BARX2, BATF3, BCL2L13, BDKRB1, BDKRB2, BDNF, BEST3, BGLAP, BGN, BHLHE23, BIN1, BMERB1, BMI1, BMP1, BMP4, BMP5, BOLA2B, BOLA3, BPNT2, BRAF, BRME1, BRMS1L, BTBD1, BTBD19, BTC, BZW2, C10orf71, C11orf21, C11orf96, C12orf57, C14orf132, C14orf180, C15orf61, C19orf47, C1QL3, C1QTNF1, C1QTNF2, C1QTNF3, C1QTNF5, C1QTNF7, C1QTNF9, C1orf198, C20orf202, C3orf18, C3orf70, C4A, C4B, C4orf46, C4orf54, C5orf22, C9orf40, CA14, CA3, CAB39, CABP7, CACNA1H, CACNA1S, CACNB1, CACNG1, CACNG6, CALCR, CALD1, CALHM3, CALHM5, CALML6, CAMK2D, CAP2, CAPN1, CAPN7, CAPZA3, CAPZB, CARS1, CASQ1, CASQ2, CAST, CASZ1, CAV1, CAV3, CAVIN1, CAVIN3, CAVIN4, CBS, CBX6, CBX7, CCDC102B, CCDC141, CCDC3, CCDC43, CCDC69, CCDC8, CCER2, CCKAR, CCL1, CCL13, CCL19, CCL2, CCL20, CCL26, CCL8, CCN1, CCN2, CCN3, CCN4, CCN6, CCND2, CCNP, CCR10, CD101, CD248, CD36, CD59, CDC25A, CDC42EP3, CDC42EP5, CDCA2, CDCP1, CDH1, CDH13, CDH15, CDH2, CDH4, CDH6, CDIN1, CDK5RAP1, CDKL1, CDNF, CDS2, CEACAM16, CEACAM19, CEBPD, CEBPG, CENATAC, CEP20, CEP43, CEP85, CERT1, CFAP251, CFAP91, CFAP92, CFL2, CH25H, CHCHD3, CHD5, CHMP1B, CHODL, CHRD, CHRDL2, CHRM2, CHRNA1, CHRNA10, CHRNB1, CHRND, CHRNG, CHST3, CHST4, CHST7, CIAO2A, CIAO2B, CIAO3, CIB3, CILK1, CIMIP2C, CIROZ, CKB, CKM, CKMT2, CLCN1, CLCN5, CLEC11A, CLEC12B, CLGN, CLIC4, CLIC5, CLIC6, CLMP, CLOCK, CLTCL1, CMKLR1, CMYA5, CNBP, CNKSR3, CNN1, CNNM4, COA8, COCH, COL12A1, COL13A1, COL14A1, COL18A1, COL1A1, COL1A2, COL21A1, COL23A1, COL27A1, COL3A1, COL4A1, COL4A2, COL4A6, COL5A1, COL5A2, COL6A1, COL6A2, COL6A3, COL6A5, COL6A6, COL8A1, COL8A2, COPZ2, COQ10A, COQ2, COQ3, COQ8A, CORIN, CORO1C, CORO6, COX10, COX4I2, COX5A, COX5B, COX6A2, COX6B1, COX7A1, COX7B, COX7C, COXFA4, COXFA4L2, CPA3, CPE, CPNE5, CPSF4L, CPT1A, CRABP1, CRACD, CRHR2, CRIM1, CRIP2, CRISPLD2, CRLF1, CROCC2, CRPPA, CRTAP, CRYAB, CRYM, CS, CSDC2, CSDE1, CSF1, CSNK2A3, CSPG4, CSRP1, CSRP2, CSRP3, CTF1, CTHRC1, CTNNB1, CUTC, CXCL1, CXCL12, CXCR4, CYB5D1, CYB5R1, CYB5R3, CYBRD1, CYCS, CYGB, CYP26B1, CYP26C1, CYP2J2, CYP4F8, CZIB, DACT1, DACT3, DAG1, DAND5, DARS1, DBNDD2, DBT, DCAF6, DCAF8, DCAF8L2, DCBLD1, DCBLD2, DCD, DCHS1, DCT, DCUN1D2, DCUN1D3, DDIT4L, DDO, DDR2, DDTL, DDX1, DDX19A, DEFB124, DENND10, DENND11, DENND2B, DEPTOR, DES, DHRS7C, DHX35, DIO3, DIPK1B, DIPK1C, DIPK2A, DIRAS1, DKK3, DLAT, DLD, DLK1, DLL1, DMAC2L, DMD, DMPK, DMRT2, DMRT3, DNAI3, DNAI4, DNAI7, DNAJB5, DNAJC24, DNAJC28, DNASE1L1, DNPEP, DNTTIP1, DOCK1, DOCK5, DOCK6, DOK7, DOP1A, DOP1B, DPYSL4, DSP, DSTN, DTNA, DTX3, DUOX2, DUOXA2, DUSP26, DUSP29, DUSP3, DYNC2I1, DYNC2I2, DYNLT2, DYNLT2B, DYRK1B, DYRK2, EBF1, EBF2, EBF3, ECM2, ECRG4, EDA2R, EDN1, EDN3, EDNRA, EDNRB, EEF1A2, EFEMP2, EFHD1, EFNA2, EGF, EGFLAM, EGFR, EGLN3, EGR1, EHD2, EHD3, EIF1AY, EIF2B3, EIF3C, EIF3CL, EIF4E1B, ELAPOR1, ELAPOR2, ELOVL3, EMC10, EMILIN1, EMILIN3, EML1, EN1, ENO3, ENTPD1, EOLA1, EPB41L1, EPCIP, EPRS1, EPS8, ERBB2, ESAM, ESPNL, ESR1, ETFDH, ETV1, EVA1B, EVC, EVC2, EVX1, EXOC1, EXOC4, EYA4, F2RL2, F8A2, FABP3, FABP4, FAM156B, FAM162B, FAM177B, FAM180A, FAM240C, FAM76A, FAP, FAS, FAT3, FBLIM1, FBLN5, FBLN7, FBN1, FBN3, FBP2, FBXL22, FBXO17, FBXO30, FBXO32, FBXO40, FCF1, FCSK, FEM1A, FERMT2, FEZ1, FGF1, FGF12, FGF18, FGF19, FGF2, FGF21, FGF23, FGF3, FGF4, FGF6, FGF7, FGF8, FGFR4, FGL2, FH, FHIP1A, FHL1, FHL2, FHL3, FHL5, FILIP1, FILIP1L, FITM1, FITM2, FKBP10, FKBP1C, FKBP5, FLACC1, FLNA, FLNC, FMC1-LUC7L2, FMOD, FN1, FNDC1, FNDC5, FOSB, FOXC2, FOXD3, FOXE1, FOXE3, FOXF1, FOXF2, FOXK1, FOXL1, FOXO1, FOXO6, FOXP2, FOXS1, FPGT-TNNI3K, FRMD3, FSD2, FXYD1, FXYD6, FYCO1, FYTTD1, FZD10, FZD7, GAB3, GADD45B, GADL1, GAL, GAL3ST3, GALNT16, GARRE1, GARS1, GAS1, GASK1B, GATA4, GATA5, GATA6, GCK, GCOM1, GDF6, GDNF, GEM, GET1, GFOD1, GFPT2, GFRA1, GFRA3, GGT5, GHRH, GJA1, GJA3, GJA4, GJA5, GJC1, GJD3, GLI2, GLIPR2, GLP1R, GLT8D2, GLUD2, GNAS, GNG12, GNG8, GNPAT, GOLGA4, GOLM2, GOT1, GOT2, GPAT2, GPC4, GPD1, GPD1L, GPIHBP1, GPR12, GPR20, GPR21, GPR22, GPR3, GPR4, GPRASP1, GPRASP2, GPRC5A, GPRC5C, GREM1, GREP1, GRK5, GRSF1, GRXCR1, GSC, GSTA5, GSTM1, GSTM2, GSTT2B, GTF2IRD1, GUCY1A1, GUCY1A2, GUCY1B1, GUF1, GXYLT2, GYG1, GYS1, H1-0, H1-1, H1-2, H1-4, H2AC11, H2AC18, H2AC19, H2AC25, H2AC6, H2AZ2, H2BC11, H2BC15, H2BC18, H2BC21, H2BC5, H3-5, H4C12, H4C14, H4C16, H4C3, H4C5, H4C9, HACD1, HADHB, HAMP, HAND1, HAND2, HAS2, HCFC2, HECTD1, HEG1, HERC3, HES4, HES7, HEXD, HEXIM1, HEY1, HEY2, HEYL, HGF, HHATL, HHIP, HIC1, HIF1AN, HIGD1B, HMCN2, HMGA2, HMGB2, HMOX1, HMX3, HNRNPA0, HNRNPCL1, HOATZ, HOXA10, HOXA11, HOXA13, HOXA3, HOXA6, HOXC10, HOXC11, HOXC5, HOXC6, HOXC8, HOXC9, HOXD10, HOXD11, HOXD12, HOXD13, HPR, HRC, HRH2, HROB, HSDL2, HSFX2, HSPA6, HSPB2, HSPB3, HSPB6, HSPB7, HSPB8, HTATSF1, HTD2, HTR1B, HTRA3, HYCC1, HYKK, IARS1, IARS2, ICAM5, ICMT, ID4, IDH2, IDI2, IFI27L2, IFITM5, IFNA2, IFTAP, IGDCC4, IGF2, IGFBP5, IGFBP6, IGFBP7, IGFN1, IGLL5, IGSF1, IHO1, IL11, IL11RA, IL17B, IL19, IL24, IL25, IL34, IL4, IL6, ILK, ILRUN, IMMT, INAFM1, INAFM2, INHBA, INHBC, INPP5A, INSRR, INSYN1, INTS6, IP6K3, IPO7, IQCJ-SCHIP1, IQSEC1, IRAG1, IRF1, IRF2, ISL1, ITGA1, ITGA11, ITGA3, ITGA5, ITGA7, ITGA8, ITGA9, ITGB1, ITGB1BP2, ITGBL1, ITIH3, ITIH5, ITIH6, ITPRID2, JAG1, JPH1, JPH2, JSRP1, KANK2, KARS1, KASH5, KAT2B, KATNIP, KBTBD12, KBTBD13, KCNA7, KCNAB1, KCND3, KCNE4, KCNH2, KCNH6, KCNIP2, KCNJ11, KCNJ4, KCNJ8, KCNK17, KCNMA1, KCNMB1, KCNN1, KCNN3, KCNQ4, KCNS3, KCTD10, KIAA0040, KIAA0408, KIAA1217, KIF1C, KIF22, KIFBP, KIRREL1, KLF14, KLF15, KLF9, KLHDC8B, KLHL23, KLHL30, KLHL31, KLHL33, KLHL34, KLHL38, KLHL40, KLHL41, KLHL42, KPNA3, KPNA4, KREMEN1, KRT84, KRTAP10-10, KRTAP4-3, KRTAP5-3, KRTAP5-4, KTN1, KY, LAMA2, LAMB1, LAMB2, LARP1, LARS1, LBH, LBX1, LCE3A, LDB1, LDB3, LDHB, LDHD, LDOC1, LGALS1, LGALSL, LGI2, LGI4, LGR6, LHFPL2, LHFPL5, LHFPL6, LHX3, LIF, LIMA1, LIMS1, LIMS2, LIMS3, LIX1L, LMCD1, LMO7, LMOD1, LMOD2, LMOD3, LMX1B, LOX, LOXL1, LOXL2, LPAR3, LPAR4, LPL, LPP, LRATD2, LRP12, LRRC10, LRRC10B, LRRC14B, LRRC2, LRRC20, LRRC30, LRRC32, LRRC38, LRRC39, LRRC49, LRRFIP1, LRRN3, LRRN4CL, LSMEM1, LTBP1, LTBP4, LTO1, LXN, LYNX1, LYSMD1, LZTS1, MACROH2A1, MACROH2A2, MAFA, MAGED4B, MAL, MAMDC2, MAMSTR, MAOB, MAP1B, MAP1LC3B2, MAP2K6, MAP3K20, MAP3K7CL, MAP4, MAPKAPK3, MARCHF11, MARCHF2, MARCHF5, MARCHF6, MARCHF7, MARCHF8, MARCHF9, MARS1, MARVELD1, MAS1L, MASP1, MAST2, MATN3, MATR3, MB, MBOAT1, MCAM, MCM3AP, MCU, MDFIC, MDH1, MDH2, ME3, MED14, MED22, MEDAG, MEF2A, MEF2B, MEF2C, MEF2D, MEFV, MEGF10, MEOX2, MESP1, MET, METTL13, METTL24, MFAP5, MFGE8, MFN2, MICOS10, MICOS13, MID2, MIDEAS, MINAR2, MIOS, MIPEP, MITF, MLANA, MLIP, MLYCD, MMP1, MMP11, MMP13, MMP2, MMP3, MMP9, MMUT, MOB2, MORN4, MOXD1, MPC1, MPP3, MPRIP, MPZ, MRAS, MRC1, MRGPRF, MRLN, MRPL33, MRPL35, MRPL41, MRPS23, MRPS27, MRTFA, MRTFB, MS4A2, MSANTD3, MSC, MSRB2, MSRB3, MSS51, MSTN, MT-ATP6, MT-ATP8, MT-CO1, MT-CO2, MT-CO3, MT-CYB, MT-ND1, MT-ND2, MT-ND3, MT-ND4, MT-ND4L, MT-ND5, MT-ND6, MT1A, MT1M, MTARC2, MTCH1, MTERF4, MTFR1L, MTHFD2, MTIF2, MTR, MTRES1, MTRF1L, MTTP, MUC19, MUC7, MUSK, MUSTN1, MYADM, MYADML2, MYBPC1, MYBPC2, MYBPC3, MYBPH, MYBPHL, MYD88, MYF5, MYF6, MYG1, MYH1, MYH11, MYH13, MYH14, MYH2, MYH3, MYH4, MYH6, MYH7, MYH7B, MYH8, MYL1, MYL10, MYL11, MYL12A, MYL2, MYL3, MYL4, MYL6, MYL7, MYL9, MYLK, MYLK2, MYLK3, MYLK4, MYO18A, MYO18B, MYO1H, MYOC, MYOCD, MYOD1, MYOG, MYOM1, MYOM2, MYOM3, MYOT, MYOZ1, MYOZ2, MYOZ3, MYPN, MYZAP, NAA25, NAA35, NAB2, NACA2, NALF2, NANOS1, NARS1, NBPF10, NBR1, NCAM1, NCBP2AS2, NCS1, NDN, NDRG4, NDUFA1, NDUFA12, NDUFA3, NDUFA5, NDUFA6, NDUFA8, NDUFAB1, NDUFB1, NDUFB10, NDUFB2, NDUFB3, NDUFB4, NDUFB6, NDUFC1, NDUFS1, NDUFS5, NDUFV1, NDUFV3, NEB, NEBL, NEDD4, NEK7, NES, NEURL1B, NEURL2, NEUROG3, NEXN, NF2, NFATC1, NFATC2, NFATC4, NFE2L1, NFIA, NFIC, NFIX, NFXL1, NGF, NHLH2, NIBAN1, NID1, NID2, NIPSNAP2, NIPSNAP3B, NKD1, NKD2, NKX2-4, NKX2-5, NKX3-2, NLRP8, NLRX1, NME6, NMRK2, NMS, NNMT, NNT, NOAZFP, NOG, NOMO1, NOMO2, NOTCH1, NOTCH2NLA, NOTCH3, NOX4, NPAS4, NPHS1, NPIPA3, NPIPA7, NPIPB3, NPPA, NPPB, NPPC, NPSR1, NPTN, NPTXR, NPY1R, NPY5R, NR2F2, NR4A3, NRAP, NRDC, NRGN, NRIP2, NRP2, NRTN, NT5C1A, NT5C3A, NT5DC2, NT5DC3, NT5E, NTAQ1, NTF3, NTRK3, NTSR1, NUDT13, NUDT19, NUP42, NUTM2D, NUTM2G, NXPH3, OAZ2, OBI1, OBSCN, OGDH, OGN, OLFML1, OLFML2A, OLFML2B, ONECUT3, OPA1, OPN4, OPRD1, OPTN, OR10P1, OR1N2, OR4M2, OR51E1, OR51E2, OR9Q2, OSR1, OTOF, OTUD1, OXCT1, OXER1, P2RX1, P2RX6, P2RY14, P4HA2, PABPC5, PACSIN3, PADI1, PAIP2B, PALLD, PALM2AKAP2, PALMD, PAM, PAPOLB, PARM1, PARVA, PARVB, PATE4, PAX1, PAX3, PAX7, PCARE, PCBD2, PCDH18, PCDHB1, PCDHB11, PCDHB12, PCDHB15, PCDHB16, PCDHB4, PCDHB9, PCDHGA1, PCDHGA10, PCDHGA12, PCDHGA2, PCDHGA3, PCDHGA4, PCDHGA5, PCDHGA6, PCDHGA7, PCDHGA8, PCDHGA9, PCDHGB2, PCDHGB3, PCDHGB6, PCDHGB7, PCDHGC3, PCF11, PCNP, PCNT, PCOLCE, PCP4L1, PCYT1B, PDE11A, PDE1A, PDE1B, PDE3A, PDE4C, PDE4D, PDE4DIP, PDE5A, PDGFA, PDGFD, PDGFRB, PDHA1, PDHB, PDHX, PDK4, PDLIM1, PDLIM3, PDLIM4, PDLIM5, PDLIM7, PDP1, PDZRN3, PDZRN4, PEA15, PEAR1, PEBP4, PEG3, PER2, PERM1, PFKFB2, PFKM, PGAM2, PGAM4, PGAP4, PGM1, PGM5, PGPEP1L, PHF20, PHKB, PHKG1, PHOX2B, PHTF2, PHYH, PI15, PIMREG, PIP4K2C, PITX2, PITX3, PKD1L3, PKIA, PKIG, PKP2, PLA2G2F, PLA2G5, PLAAT1, PLAAT3, PLAAT5, PLAC9, PLCXD3, PLD1, PLEKHA4, PLEKHG2, PLEKHH3, PLIN4, PLIN5, PLN, PLPP7, PLPPR4, PLXDC1, PM20D2, PMEL, PMP22, PNMT, POGLUT3, POLG2, POLR1F, POLR1H, PON2, POPDC1, POPDC2, POPDC3, POSTN, POTEE, POTEF, POTEI, POU4F1, PPARA, PPDPFL, PPFIA4, PPIAL4C, PPIAL4D, PPM1K, PPP1R12A, PPP1R12B, PPP1R14A, PPP1R14C, PPP1R1A, PPP1R27, PPP1R3A, PPP1R3B, PPP1R3C, PPP1R3G, PPP2R3A, PPP2R3B, PPP3CB, PPT2, PRAC2, PRAMEF9, PRDM12, PRDM14, PRDM16, PRDM6, PRDM7, PRDM8, PREP, PRKAA2, PRKAB2, PRKACA, PRKAG3, PRKAR1A, PRKCQ, PRKG2, PRKRA, PROB1, PRORP, PRR16, PRR32, PRR33, PRRT1, PRRX1, PRRX2, PRSS21, PRSS23, PRSS33, PRUNE2, PRX, PRXL2A, PRXL2B, PRXL2C, PSME3IP1, PSME4, PTCHD1, PTEN, PTGDR2, PTGES2, PTGES3L, PTGES3L-AARSD1, PTGFRN, PTGIR, PTGR2, PTK2, PTMS, PTP4A3, PTPN11, PTPN20, PTPN3, PTTG2, PUDP, PWP2, PWWP3A, PWWP3B, PXDN, PXDNL, PXN, PYGB, PYGM, QARS1, QPCT, QRFPR, RAB12, RAB23, RAB6B, RAB6C, RAB9B, RAD23A, RAMP1, RAP2A, RAPGEF1, RAPSN, RARS1, RASA4, RASA4B, RASGRP4, RASL10B, RASL11A, RASL12, RASSF3, RASSF4, RBFOX2, RBFOX3, RBM20, RBM24, RBM27, RBPMS, RBPMS2, RCAN2, RCN3, RCOR3, RD3L, REEP1, RELCH, REM1, REN, RERG, RERGL, RET, RGMA, RGPD1, RGPD2, RGPD4, RGS16, RGS5, RGS7BP, RHOBTB1, RHOBTB3, RHOJ, RHOQ, RINL, RMP64, RNF122, RO60, ROCK2, ROR2, RPL3L, RPP14, RPRM, RPUSD4, RRAD, RRAGD, RSPO1, RSPO4, RTN2, RUNX1, RWDD2B, RXRG, RYR1, RYR2, S100A3, S100A4, S100A6, S1PR3, SARS1, SBK3, SBSPON, SCARF2, SCART1, SCHIP1, SCN10A, SCN2B, SCN4A, SCN4B, SCN5A, SCN7A, SCRG1, SCRIB, SCUBE3, SDC2, SDHB, SEC24D, SELENOM, SEMA3C, SEMA3D, SEMA4A, SEMA5B, SEMA6C, SEMG1, SEMG2, SEPTIN10, SEPTIN2, SEPTIN4, SEPTIN5, SEPTIN7, SEPTIN8, SERF1A, SERF1B, SERPINE1, SERPINH1, SESN1, SETD7, SETSIP, SFRP1, SGCA, SGCD, SGCG, SGPL1, SH3BGR, SH3BGRL, SH3GLB1, SHOC1, SHOX, SIAE, SIM1, SIRT5, SIX1, SIX2, SIX4, SKOR1, SLAIN2, SLC16A10, SLC16A7, SLC19A2, SLC22A3, SLC25A12, SLC25A20, SLC25A24, SLC25A3, SLC25A30, SLC25A34, SLC25A4, SLC26A5, SLC26A9, SLC27A6, SLC29A2, SLC2A4, SLC30A3, SLC35C1, SLC35D4, SLC38A11, SLC38A12, SLC41A1, SLC47A1, SLC4A3, SLC5A1, SLC66A2, SLC6A3, SLC7A6, SLC8A1, SLCO5A1, SLFN11, SLIRP, SLIT3, SLMAP, SLN, SLPI, SLX1B, SMAD5, SMARCA4, SMARCD3, SMCO1, SMIM10, SMIM10L2B, SMIM3, SMN2, SMOC1, SMPX, SMTN, SMTNL1, SMTNL2, SMYD1, SMYD2, SMYD4, SNAI2, SNAI3, SNAPC2, SNCG, SNED1, SNRK, SNTA1, SNX20, SNX7, SOCS3, SOD3, SORBS1, SORBS2, SOX1, SOX11, SOX18, SOX3, SOX8, SP5, SPAG7, SPARC, SPARCL1, SPATS2L, SPEG, SPHKAP, SPIN2A, SPOCD1, SPON2, SPOP, SPRY1, SPTB, SRF, SRL, SRPK3, SRPX2, SRXN1, SSC5D, SSPN, SSTR2, ST8SIA2, STAC, STAC3, STARD7, STC1, STEAP1, STEAP4, STING1, STK25, STK40, STON1, STRIP2, STRIT1, STRN, STRN3, STUM, STYXL2, SUCNR1, SULF1, SUMO4, SUN1, SUSD5, SVIL, SYNC, SYNE2, SYNE3, SYNM, SYNPO, SYNPO2, SYNPO2L, SYPL2, TAC4, TACC2, TACR2, TACR3, TAF9B, TAFA2, TAFA5, TAGLN, TAL2, TARS1, TARS3, TAS1R3, TASOR, TASOR2, TBC1D1, TBC1D3D, TBCE, TBPL2, TBX1, TBX15, TBX18, TBX2, TBX20, TBX3, TBX5, TCAP, TCEAL1, TCEAL7, TCF21, TCF23, TCF24, TEAD1, TEAD3, TECRL, TENT5B, TERT, TES, TG, TGFB1I1, TGFB3, TGFBI, TGFBR3, TGM2, THBS1, THBS2, THBS4, THOC5, THY1, TIMM21, TIMM8B, TIMP1, TIMP3, TIPE3, TLCD2, TLCD4, TLCD5, TLN1, TLN2, TMC3, TMEM119, TMEM143, TMEM182, TMEM200A, TMEM200B, TMEM233, TMEM255A, TMEM35A, TMEM38A, TMEM47, TMEM52, TMEM70, TMEM74B, TMOD1, TMOD4, TMSB15A, TMSB15B, TMTC1, TNC, TNFAIP6, TNFRSF12A, TNFRSF13B, TNKS2, TNN, TNNC1, TNNC2, TNNI1, TNNI2, TNNI3, TNNI3K, TNNT1, TNNT2, TNNT3, TNS1, TPM1, TPM2, TPM3, TPSD1, TRABD2B, TRAK1, TRAK2, TRDN, TRIM3, TRIM32, TRIM45, TRIM54, TRIM55, TRIM63, TRIM7, TRIM72, TRIO, TRMT61A, TRPA1, TRPC6, TRPV1, TSC2, TSHR, TSPAN18, TSPAN2, TSR1, TTC23, TTC24, TTLL7, TTLL8, TTN, TUBA1A, TUBA4A, TUBA8, TUBB2B, TUBB8, TVP23C, TWIST1, TXLNB, TXNIP, TXNRD1, TYRP1, U2AF1, UACA, UBA2, UBE2D1, UBE2QL1, UBR2, UBR3, UCP3, UMODL1, UNC13D, UNC45A, UNC45B, UNCX, UPK1B, UPK2, UPK3A, UQCC2, UQCC5, UQCR10, UQCRB, UQCRC1, UQCRC2, UQCRFS1, UQCRHL, UQCRQ, USO1, USP13, USP19, USP25, USP28, USP47, USP53, USP6, UTP11, VAMP2, VANGL1, VARS1, VASN, VCAM1, VCL, VDAC1, VEGFB, VEZF1, VEZT, VGLL2, VGLL3, VIT, VLDLR, VPS39, VSTM2L, VWDE, WASHC1, WDR1, WDR31, WDR62, WFDC1, WIPF1, WIPF3, WIPI1, WNK3, WNT1, WNT5A, WNT5B, WNT6, WNT9A, WT1, WTAP, WTIP, WWP2, XIRP1, XIRP2, XKR5, XPO4, YAE1, YAF2, YARS1, YBX3, YIPF7, ZBTB12, ZBTB16, ZBTB44, ZBTB47, ZBTB9, ZC3H11B, ZEB1, ZFHX3, ZFHX4, ZFP57, ZFP92, ZFPM2, ZIC1, ZIC4, ZNF106, ZNF132, ZNF181, ZNF358, ZNF41, ZNF418, ZNF438, ZNF469, ZNF530, ZNF556, ZNF580, ZNF584, ZNF607, ZNF629, ZNF648, ZNF703, ZNF729, ZNF816-ZNF321P, ZNF843, ZNF865, ZNF875, ZNF90, ZNRD2, ZSCAN10, ZSWIM1, ZSWIM4, ZYG11B
